Paper: PMC11063766
Source: Rummagene, which extracts columns of genes from supplementary tables. Genes are given as human symbols even where the study used another organism, and not in the table's order.

Column: mcr-23-0828_supplementary_figure_1_suppsf1.pdf-0-Unnamed_0; mcr-23-0828_supplementary_figure_1_suppsf1.pdf-0-Unnamed_1; mcr-23-0828_supplementary_figure_6_suppsf6.pdf-1-Unnamed_1
Genes (5): NUF2 SPC24 SPC25 PARP1 NDC80

Column: mcr-23-0828_supplementary_figure_8_suppsf8.pdf-0-Unnamed_0
Genes (6): NDC80 AURKA NUF2 SPC24 PLK1 SPC25
